Paper: PMC8421367 (part 3 of 3)
Gene lists read by software from the paper's tables and supplementary files (Rummagene). Names were converted to human gene symbols, whatever the organism studied; row order is not kept.

Column: 41421_2021_316_MOESM2_ESM.xlsx-Table_S1_5_Overlapped_d8_and_10-Unnamed_8
Caption: human blastocysts7. Comparisons of our results with data derived from E5–E7 blastocysts7 revealed 40, **1**  Supplementary Table S1
Genes (1300): CDK17 PRRC2C CHMP2B MOB3B RDX ELOVL4 CEP85 C11orf52 SPNS1 CLMP ARPC1A CTSV TOR1AIP2 CERS5 ATP10D ATP6V1A ERP44 FRMD4A AZI2 TIPIN RAB31 AAGAB ERO1A B4GALT1 CCNE1 HTATIP2 ZC3H14 LRRC8D DSP STIP1 SLC7A5 LIN28B HSPBAP1 UBE2E3 HPCAL1 GAB2 CHD2 TUSC3 SLC31A2 XAGE3 USP3 RPN2 FANCE PSAP CD276 MTMR2 ELMO1 SH3BP5 GCN1 COMMD7 MTAP STRAP SLC35F5 PLK2 FKBP2 GREM2 ITGB1 ARPC3 IDH2 RNF149 TBK1 ALDH18A1 PIR NECTIN3 MAFF RTCA SNX14 CTNNAL1 SLC7A2 CKMT1B PEF1 BNIP2 KRT7 GDE1 PLD3 GATA2 EDF1 PID1 PKM CSNK2A2 FTL SERP1 TCEAL9 PHKG2 SPINT1 DUSP14 PSG4 HMG20B RP2 TRAM1 TNFAIP3 TCTN3 TMEM184B COTL1 NUS1 SLC31A1 STXBP3 PFN2 DLX4 PLIN2 EIF4G2 HSPA13 COPB2 TFAP2C C1orf198 KATNBL1 ARHGDIB MGAT4A IGSF8 SLC19A1 ADA MACIR MAN1A2 NEURL1 TGFBR2 RPA1 BPGM PON2 LGMN SPRYD7 PSMB7 TMCO1 TOM1 CCT5 CCT6A TMSB10 TEX264 GORASP2 GPSM2 YWHAZ VPS37A BTBD10 CD274 PSG2 EED CD164 JUP DERL2 CKMT1A KDELR2 PHLDB3 PKP3 DAP MMP19 RAB11A NUMB SRP54 AIF1L EIF1 RPS6KB1 NAGK AKT1 FARSA GNA12 KRT19 RALBP1 TMED2 MUC15 BAIAP2L1 EMC7 NAV1 MMP2 YTHDF2 PLEKHG6 DNAJB11 ZNF440 TLE5 PSMC3 RHOC CYB5R1 NKIRAS2 ARL4C NSD3 DAD1 ASNS RAB2A SLC68A1 ATF6 TMEM14A STK40 NUP58 RNASEK CHID1 ATP2B4 RAP1B MBD3 MYL12B BCAP31 PXDC1 FAM3C NBPF26 GSDME SLC13A4 BNIP3L PHLDA2 DNM2 RTF2 MAP2K3 POR PDIA6 DLGAP4 RPS6KA5 SPCS2 ZNF823 EPS8L1 TSC22D1 PYGL OLR1 PSG9 YME1L1 DHCR7 STT3A TVP23B CCND3 ACTB PSMC1 ACTR3 ARID5B USP10 AP1S1 TMED10 SEC61A1 ISYNA1 CCDC28A UBE2J1 TLE3 DCP1A USB1 SYT8 OSTC DAG1 ERG28 SOCS6 PFKFB4 LRRC58 DLX5 TPM4 RHOG PAPOLA CMAS TMED3 ARHGAP45 GREB1L ACKR2 VAPA ITFG1 DDX59 MXRA8 NOL10 SFXN4 RAB9A COPE QSOX1 PSMD6 PRKAG2 ADIPOR1 PKIB CHMP5 TOMM5 SLC29A1 HEG1 ALG2 IL36RN ELOVL1 CREB3L2 SDC1 ARHGAP18 PSMC2 ATP6V1C2 TNIP2 HBS1L NAA50 ID3 PDLIM2 DCTD MYDGF VAMP3 TYMP RCN2 KYAT3 FIP1L1 RAB1B IMPA2 ESRRG ENG IDH3A CMTM3 VGLL1 CDC42SE2 SERINC2 EFHD2 CLN5 PAGE4 MXD1 PPM1N HTRA4 HS3ST3B1 TM9SF2 ABHD11 SIL1 NINJ1 ATP6V1E1 EPHB4 FAR2 GPR32 SCAMP3 HDHD3 AVPI1 PTEN MAMDC2 ZFAT WEE1 XPNPEP1 TRIM33 SND1 UFD1 GSTA4 SELENOK HINT1 SDCBP CEPT1 CDK2 CYP19A1 SEH1L TAF9 CCDC125 GSK3B ANXA7 RBBP7 MRPS22 GTF2H1 CTNNBL1 CD47 OS9 ZDHHC6 SGCB PDIA4 TWF1 RABGEF1 DNAJB9 CERCAM ATOSA PTPN1 CPM SSR4 CRAT BHLHE40 DDX3X XPOT FABP7 IQGAP1 OAZ1 ACSL4 SDHA PTGES3 PCTP QPRT FKBP1A GRAMD2B ARL6IP5 ADM GOLGA7 ARL8B CRYBG2 ERVV-1 SLC16A3 PAXX GATB HDGF RNF185 ST3GAL1 ERVFRD-1 FAM89A FLVCR2 PTPRF BZW2 MFSD12 DIMT1 ZNG1A SKP2 TMEM243 STK26 NR2F2 RMDN3 DNTTIP2 ATF4 DNM1L AAK1 ZNF292 IFI6 AFAP1L1 HSD17B1 LYN INO80C MAOA DHX32 HNRNPR MCFD2 SLC38A1 CSDE1 DEPP1 ADAM17 UBAP1 CANX TENM3 PPIB TINCR PTTG1IP SRPRB PTGES TMBIM6 MLF2 ZNF750 PALLD ADCK2 LSM12 SLCO4A1 RPS19BP1 ZDHHC13 NLN BEX4 GPX8 ANXA11 HLA-G YY1AP1 LRRC1 SAR1B ITSN1 ZNF277 LEP DSC2 PPFIBP1 MBNL3 MRGPRX1 MPP1 ARHGAP10 GNE TNFAIP2 SETD7 ACOX1 PRR9 FH AZIN1 RAB20 EPHA2 PGF MYH9 SLC50A1 XBP1 CMPK1 RSL1D1 PSMF1 TEX10 CGB3 EIF2B1 VPS26A SLC7A6 CDC37 TNFRSF1B TMEM38B SNX13 CDC42SE1 DOCK9 ATP1B3 TRPV2 PKP2 GTSF1 DAP3 AUP1 CD55 ST13 PPP1CB PPP1R15B MSRB1 ATP1A1 GNG12 RIPK2 ERVW-1 VPS4B NCOA3 ANGPTL4 TCIRG1 GYS1 STX12 PGM3 ERRFI1 MCEE ITCH DNMT1 MAP3K8 TACC1 TSR1 EIF2AK2 NME1 GPC1 PSMA1 PMM1 VRK3 SIGMAR1 TAF1B COL4A2 LYPLA1 FOLR1 CEBPA TFEB TIGAR SLC38A3 ERVMER34-1 PRKCZ RAP2C SLC16A1 TNPO1 MREG IFNGR1 TOP1 STT3B WDR33 REEP5 PTPRE ALG3 ASCC2 IFRD1 FAM156B ESYT2 MAPRE1 CRTC3 SELENOS TGFBR3 ALAS1 BTG3 ELP2 PTS EXO1 FAM43A PSMA4 ACTR6 ITGA5 TXNDC9 CORO1B SLC30A5 LMNA ATAD1 MFSD1 CCKBR MLLT1 CGB2 PLB1 NAPA RXYLT1 TCF7L2 SFXN1 RAE1 ADAM12 GJA5 ARPC2 CHMP1B ATP6V0B PARVA CUL2 FAM120AOS HSPA5 OSTF1 RHEB AURKA GGH VSIR FURIN WIPI1 NMD3 IFRD2 PELO UTP18 CDK7 EDEM1 SMIM30 DIO2 CYP11A1 PACSIN2 LAMP2 BGN ISM2 TMEM214 PITPNB PTP4A2 UBAC2 NRBF2 NECAB3 HP1BP3 ARL5A PYURF TFRC MPV17 SP6 ADAM8 LYPD5 STK3 GABARAPL2 MBNL2 IGF2BP3 GM2A KANK4 SQLE PSG6 RFPL4B MORF4L2 CUL4A GLIPR1 HIF1A TDRP TBL2 GPR146 ARF4 PHGDH DDOST EMC2 MANF DNAJC1 WSB1 HERPUD1 PRNP TNFAIP8 PSG1 SELENOT MED8 SUCLG2 REEP1 PSMD13 AIMP2 GDI2 ATP6AP1 EEF1AKMT4 AGPAT5 PEDS1 CUL4B NUP37 GALNT11 ERGIC2 TPGS2 CAV1 STAT1 BEST1 CALHM2 TRABD2A GSKIP CLIC4 NFS1 SERINC1 CCNB1 DDX5 RPN1 BABAM1 ARPC1B STRA6 DSTN GNS MYCN BLCAP B3GNT5 GNAI1 DSG2 THAP3 FYB1 SLC27A6 KRT8 UBQLN1 UBE2B XAGE2 ASF1A SLC20A2 GRB2 ANXA1 RAI14 SPDYC CYRIB NOS2 EVA1B ANP32B GAS2L3 PEX13 CALCOCO2 CDC42EP1 GAB1 SEC11C ABCE1 MAP4K5 TPPP3 PSG5 BAD PRDX2 CREG1 RRM2 UBC TMED9 EIF4B CREM SEC23B ERLIN1 CSNK1G3 LYPD3 FHDC1 ADK B4GALT3 SLC22A11 DNAJC3 ACAA1 ETF1 SUN3 SEC11A ATP6V0D1 RUVBL2 ETFA EIF4H RAB8B SLC38A6 C12orf75 MPDU1 GSTK1 MOB3A SRSF9 CTSL ARFIP2 EBNA1BP2 LAP3 WDR1 HSP90AB1 IGFBP2 PIM3 NRP1 HMOX1 PFDN1 IMMT ANKMY2 MANBAL EIF3D GAPVD1 DAB2 TPM1 RGS16 CNDP2 SHCBP1 EIF3G EIF3J MAK16 JTB HEY1 CTNND1 PIGY FUCA2 ZNF410 DBNL GRHL3 ZNG1B S1PR2 VAMP8 ADAMTS20 TRIM13 ANGPT4 COMMD9 CSF3R CGB5 BCAS2 EIF4A1 SQSTM1 LGALS16 PLAA HSD17B4 IVNS1ABP ADGRG1 LIPG WFS1 LRRC32 SLC39A1 HEATR5B MPZL1 LMO4 HAPLN3 PFDN2 PROSER1 ACTG1 C1orf21 BAG3 UTP6 ZNF761 EIF2AK1 KDELR1 IL1R1 FSTL3 TSPAN14 SGTA RIPOR2 DCAF12 GNL3 CCDC47 SLC5A6 HSPB8 GATA3 ADAM9 SLC38A9 USP47 MICALL1 CDC50A BAIAP2 AOPEP ERP27 CGA CYRIA DIAPH1 TFG CGB8 SPON2 LGALS3BP SAR1A ERLEC1 TPP2 RASA1 KIAA1217 ACTN1 SEC24D CLDN4 RBM47 CD59 SPCS3 ARPC5 ACTR1A GADD45G TAF11 ADSS2 LCP1 MLX CASTOR1 EZR RPL17-C18orf32 STS CAP1 SPCS1 PPP2R5C SDC4 ADAM19 ERBB2 SLC38A2 SLC27A2 INTS10 CYB561A3 MSX2 HDLBP SAP30BP MAGT1 PPT1 SRPRA BCAR3 KIF21A HOPX ZMPSTE24 CBR1 PPME1 IGFBP3 PDE4DIP SLC7A4 IL1RAP MED10 SEC24C NSF CLDND1 CLTA LIMA1 PHOSPHO1 CMTM6 COPB1 SLC35F2 HSPB1 GRAMD2A PTPN21 E2F8 WNT10B RNH1 GNL2 DEPDC1B MFAP5 COMMD8 TMX1 RRBP1 TNFRSF21 CALCB ANXA2 ABHD5 S100A11 CASP4 SEC13 SMARCA2 CPEB4 FARSB PPID FEN1 ITGA1 RCN1 DYNC1LI2 TIMM17A DHRS7 C18orf32 TEAD1 RTCB OVOL1 PIK3CB ATIC TMEM62 DRAM2 COLEC12 MRPS15 COL21A1 LMNB2 ODC1 ST3GAL6 TMED5 MPHOSPH10 PLPBP LNX1 EAF1 C1QTNF6 PMPCA NECTIN4 PLOD1 EEFSEC RRAGA ATP6V0E1 TSPAN12 CAPZA1 SLC1A3 CALU ST7 INF2 HM13 H2AC6 UFC1 USF1 YWHAB RELT SNRPA1 EIF3I DLX3 GALNT2 SPTLC1 LGALS3 NCOA4 FNDC3A MGAT1 CALR TES VCP SLC2A3 FLNB MEST TSPO DDX27 F11R INSIG1 SERF2 ISG15 AXIN2 TBX3 HACD3 SIDT2 PGCKA1 COQ10B EIF2S2 SCFD1 TNNI2 DCAF6 PPARG PSMD14 COBLL1 VASP HMCES SLC30A1 GLA PPP2CA FHL2 HSP90B1 SCD EIF2A FSTL1 NOTUM HSPA2 PLS3 EPAS1 IMPDH2 TMEM43 PEG10 SLTM GPX4 ANO10 LHB CBLB CCR1 CAST RALB TACSTD2 MMADHC STX10 HACL2 PCCB NCK2 NUP160 DNASE2 PLEKHF1 RAB24 CCDC126 SEC31A NDUFV3 RHOA TRIP4 LURAP1L WWTR1 SWAP70 GART TXN2 GPR78 ANAPC13 FADS3 KRT23 GABPB1 OPN3 BSDC1 CLN3 IDS NDFIP2 PPARD H1-2 ID2 PWWP2B SH3KBP1 RBMS1 FAM156A HIGD1A ARID3A REXO2 EIF4G1 GABARAP LEPROT SESTD1 DLG5 PDIA5 CDH1 CTNNB1 NUCB2 TRIB3 PTP4A1 ARHGAP17 TPMT MFAP1 RAB6A SKIC8 NET1 PLTP SLC3A2 PSPC1 CDC6 TRIM34 ADAP2 AADAT GCSH PSG11 GBP1 SLC44A2 TMEM87A KYNU TANK SCYL1 IPPK NCSTN PRKCH EFNA1 PCYT1A SMG7 CUL1 CAMTA2 WDR18 SDF2L1 SLC2A1 SMAGP CTPS1 AEBP2 MTUS1 ST8SIA4 ATP6V1C1 PERP LDHA MYL12A TRAPPC3 BTG1 PSG3 RASSF7 ZFAND2A SLC49A4 DLX6 EIF2B2 CHMP2A TPD52L1 CGB1 TMTC3 TMEM33 RAB11FIP4 TRAM2 PSMD2 RIOK1 TM9SF1 CAB39L COMT CGB7 CSF2RB CCR7 SNAI1 ADAMTS1 S100P MCAM MED12L PTN GLRX3 OLA1 SRP68 TET2 CARS1 SLC39A6 SSR2 PRCC ST3GAL4 CTNNA1 CRELD2 NFE2L3 CLEC1A SRP72 CD63 DIP2B SEC22A ATP13A3 CCDC32 BIN2 SCRN2 EHD1 ERVV-2 MRPL35 TMED7 EPB41L3 TMEM265 GSE1 SELENOF PEBP1 NABP1 MRPS6 LMAN1 PRSS8 KLF10 RTN3 CRYBG1 CACYBP ECM1 CTSC EPRS1 DDX56 ISOC1 DCTN6 S100A9 PICALM MAGED1 CSF2RA LAD1 ANXA5 UBAP2L DUSP3 FAIM ODR4 SLC40A1 CIAPIN1 VMP1 GRHL1 CDH5 LRRC59 RAB11FIP5 RAB11FIP1 PSMA6 MGST3 KRT18 SPG21 ASB2 GPHRA ZNG1E ZNF706 SNX2 ZNF114 GPHRB TM2D2 RHOBTB1 MKRN2 ADAM15 KCNN4 SOAT1 ECHS1 POLE3 GAPDH HK1 PHLDB2 SLC39A8 SSR3 CSNK1E TUFT1 LTBR SPPL2A ZNF165 RPF2 DEDD2 PIK3C2A BLMH PSMD4 SSR1 KALRN VCF1 NR6A1 OSBPL9 PSMB1 ABCC5 RAB1A SLC39A14 CORO1C HDAC5 VAMP7 KHK PDIA3 HSD3B1 AKR1B1 ADGRG6 TEX30 DDB1 HPGD DCAF13 ATF3 WLS MAP7 TINAGL1 SLC7A8 CLDN7 RARS1 PKIA TREM1 PLGRKT PADI1 ACBD6 PREB SRSF5 P4HB EIF2S1 TGM2 TFAP2A SH2D4A BRAF TNS3 USP15 NUAK2 PPCS IFT20 KIF2A LMAN2 FTH1 RNF6 UAP1 ODF2L NSFL1C ERBB3 GGCX EIF5B IL2RB SIN3B TENT5A EDNRB CSRP1 ZNF670 UCHL3 PCLAF ACTR2 SERPINB9 NSMCE4A PXN PDXDC1 TMEM115 ATP6V1B2 GCM1 ERGIC3 SERPINB7 SYNJ2 TREML2 CAPN6 ODAM RACGAP1 ABCG2 MVP PSMD1 FDX1 HDIP1 MAN2A1 GH2 AMOTL2 UXS1

Column: 41421_2021_316_MOESM2_ESM.xlsx-Table_S1_5_Overlapped_d8_and_10-Unnamed_9
Caption: human blastocysts7. Comparisons of our results with data derived from E5–E7 blastocysts7 revealed 40, **1**  Supplementary Table S1
Genes (125): CERS4 RAB13 ZFP42 AGPAT2 TERF1 SKA3 DPPA5 ATP6V1G1 UQCRH RPSA CCPG1 GDF3 MRPL18 PRR13 SCGB3A2 SERINC5 CD24 DENR RRAS2 SUCLA2 GSTP1 ZNF649 CRIPTO GSTO1 CHST2 TBC1D23 GABARAPL1 CCDC169 TOMM40 PIM2 SALL4 CR1L RPS27A CEBPZ HERC5 PDHB AK4 CAPG THY1 PIM1 DNMT3B TXN CYP2S1 FXYD5 GAL APOE DHCR24 TRIM28 VASH2 DPPA3 NODAL PGAM1 VSNL1 DPPA4 FOXH1 PRPS1 OLFML3 TUBB2A WARS1 NUDT15 PODXL YBX3 FRAT2 UGP2 TUBA1C SUMO1 NANOG SOCS1 ZSCAN10 VSIG10 DPPA2 PMAIP1 PTMA MT1X USP28 UPP1 PACSIN3 TNNT1 TCEA1 FKBP4 TRIML2 SLIRP JARID2 HMGB3 ATG3 L1TD1 VRTN ZNF90 ARL4D AKIRIN1 OAT LITAF DMKN IFITM1 BAX RBPMS2 TIMM50 RPS3 MRS2 LIN28A LAPTM4B NTS MKRN1 RESF1 STAT3 ABHD12B PDLIM1 IFITM3 SERPINH1 ETV4 PFN1 HMGA1 TEAD4 RPL11 CD9 RNASET2 DNAJB6 SKIL RPL8 SNRPN ALPL PRDX1 RPS12 FGF4 GABRB3

Column: 41421_2021_316_MOESM2_ESM.xlsx-Table_S1_5_Overlapped_d8_and_10-Unnamed_10
Caption: human blastocysts7. Comparisons of our results with data derived from E5–E7 blastocysts7 revealed 40, **1**  Supplementary Table S1
Genes (310): TCF21 HSP90B1 SEC23A JDP2 FNDC3B MYOF TMBIM6 ASPH NECTIN2 CD151 CAMK2D CMBL BAMBI BPNT2 ARHGAP5 CD164 PDLIM2 PDZRN3 SLC39A2 PARD6B CDC42EP3 B4GALT4 DSG2 NUCB2 SUCLG1 BNC2 NDFIP1 PGM1 RAP1A PFKP CLDND1 PLAT VCAN TMEM165 TP53I3 ANXA2 FERMT2 PALLD ANXA1 HTRA1 ANXA6 TMED9 BMP4 BIN1 ARF4 ARPC2 PDGFRA VCL P4HA2 CRB2 ATP2B1 FKBP14 DNAJC15 COL4A5 COPZ2 MGST3 NAALAD2 GLRX NRBP1 PODXL PAPSS1 ANXA11 LOXL2 OGFRL1 SERF2 TGFBR3 ANXA3 HCFC1R1 TLN2 ALDH2 SELENOP CAVIN3 PARVA TGFB1I1 EFEMP2 ITGA1 ARHGDIB GATA6 LIFR ARL2BP COPA ITM2C OSTC EVA1B EBPL MRC2 TYMP RHOC SGCB HAS2 FKBP7 TMED3 CDK6 SSR2 P3H4 PITX2 ECE1 TSPO DAD1 CHI3L1 APOE SERPINB1 ADAMTS1 CHPF ACTN1 RHOBTB3 MSRB3 TNNC1 TPST1 PPP1R14A IFITM2 STXBP6 FLRT3 NUCB1 SNX3 GPX8 CAVIN1 GNAS MAP4 PPP1R15A TGFB1 ADD3 NID2 ZFP36L2 ITGB1 SSR1 MYL12A NDRG2 SDC4 ATP7B TNNT1 RAMP1 COL4A2 CHSY1 TLE5 ARL4D ALCAM S100A16 HOXC8 COL27A1 CALD1 CMTM6 PDIA3 JUN COPB2 PGM3 TMEM88 ATP1B1 ATF3 IQGAP1 RABAC1 P3H1 TUBB6 GSTO1 PLTP LGALS1 CRTAP OPTN PRR5 FTL DLC1 ZNF641 TMEM141 LRRC32 PDGFRB DEGS1 BST2 SPTBN1 APLP2 CTSV GAMT SPARC SSR4 TMSB10 SERPINH1 GLS PXDN FLRT2 KDELR2 PLPP3 FAM177A1 VTN TNFRSF12A FGFR2 EXT1 RSPO3 LRRN4 CTSZ COPB1 TBCA HEXB CALU REEP5 COL18A1 TP53I13 ARCN1 PDLIM1 MYL12B AP1S2 PLOD1 SRPX TENT5A CD63 PHACTR2 LOX P4HA1 HSPA5 UACA TNNI1 OST4 PCDH10 S100A10 MGST2 SERINC3 MMP2 NHERF1 PDLIM5 FN1 RCN3 MORC4 MAGED2 ATP1A1 CTSB LEPROT SSR3 MYL4 LLGL2 PDPN CAPN2 SBSPON TCEAL8 ARHGAP29 FKBP11 ADAMTS9 COMT KLF6 ADAM9 DOK4 MYRF PLA2G12A SEC31A MACROH2A1 LAMB1 DSC3 MFGE8 SH3BP5 LGALS3 FXYD5 GPC3 HDLBP CAPG IKBIP TAGLN2 FLNA AHNAK LBH GSN TMEM263 SPTAN1 DMKN SMARCA1 APOA1 AMIGO2 H2AJ ERRFI1 LIMA1 NRP1 LRP1 SERPINE2 FRZB RRAS MAGED1 PDLIM3 PPFIBP1 ERVH48-1 LPP F3 KCNMA1 MTDH COL4A1 CDC42EP5 SPATS2L UGP2 MAN1A1 CALR LAMC1 FLNB TAX1BP1 SEC24D TPM4 FCGRT CDH11 TNFRSF1A SELENOS ADGRA2 MSMO1 PKP2 TMEM98 KDELR1 APOC1 COLEC12 EGFLAM ELOVL1 TMED10 ACKR3 PPIC DYNLT3 ETFB PIGH PHLDA3

Column: 41421_2021_316_MOESM2_ESM.xlsx-Table_S1_5_Overlapped_d8_and_10-Unnamed_11
Caption: human blastocysts7. Comparisons of our results with data derived from E5–E7 blastocysts7 revealed 40, **1**  Supplementary Table S1
Genes (218): VDAC2 HK1 TBC1D23 NR2F2 BOLA3 ALPL WARS1 CHST2 GJA1 LAPTM4A PPP1R14A PMAIP1 CERS4 DSP AKR1B1 NPW SP5 TUBB2A MRS2 DCUN1D5 HSPA8 LIN28A PSMC4 ZNF600 GCSH DMKN FGF4 NUCLEOLIN IGFBP2 DDT ATAD3B SLC25A39 COTL1 ITM2B DDX21 BST2 ZYX KRT18 CNMD EZR TPGS2 HDGF TRIML2 ANP32B CDH1 USP3 NLRP7 ZSCAN10 UBE2S FGF2 PRDX4 VSNL1 PGM1 SLC2A1 BNIP3 SKA3 TPD52 ZNF90 PHLDA2 GABRB3 SYT1 SOCS1 ZNF649 MRPS12 RPL22L1 NOP16 VSIG10 PEBP1 PDHB APOC1 PKM ESRP1 PTMA RPS3 MT1M AGPAT2 DPPA4 CCDC169 RAC3 CCL26 CGA DPPA2 CIAPIN1 MLEC REXO2 CEBPZ CTSC TNNT1 CMTM3 THY1 FKBP4 POLR3G SIGIRR PACSIN3 REST ID3 TXN CLDN7 CYCS RPL39L PNP BTG1 PDGFA EPHX1 C1QBP SPINT2 HNRNPR ARL4C LAPTM4B CDA NMRK2 TOMM7 CAPG MT1F SCGB3A2 TEAD4 ISYNA1 POLR1G TPST2 MXRA8 PFN2 POU5F1B CALM1 LITAF SNRPN ETV4 HDAC1 RTN3 TBCA TARS1 AP1M2 CA2 IGF2BP3 PFN1 NANOG GSTO1 NPM1 CFAP95 DIAPH2 FOXH1 TMEM64 SERPINB9 OLFML3 RPL36AL VRTN MSX2 LYAR CD81 CLDN6 AK4 TOMM40 GDF3 BZW2 HP1BP3 DPYSL3 OAZ1 ID2 FXYD5 PIM2 PLSCR1 PAK1 RRP9 VASP SUCLA2 USP28 APOE SNX2 FTH1 SURF6 HERC5 ODC1 CYP2S1 SRSF5 SLC7A5 UQCRH WNT5B CAV1 AKIRIN1 MRPS6 SFT2D1 USP44 SALL4 CSTB TCEA1 RNASET2 VAMP8 FBLIM1 PRDX2 MRPL34 SLC3A2 NTS CCPG1 ZFP42 DDX39A MIXL1 DSEL SKIL POLR1D PGAM1 C1GALT1 CHMP2A OAT NLRP2 NANS DNAJB6 SEPHS1 FBXO2 SLIRP BAX DPPA3 AMD1 EIF3K PERP UPP1 SERINC5 SPINT1 RBPMS2 RRAS2
